Paper: PMC5865798
Source: Rummagene, which extracts columns of genes from supplementary tables. Genes are given as human symbols even where the study used another organism, and not in the table's order.

Column: mmr-16-05-6674.nxml--Gene
Caption: acid dioxygenase and synaptotagmin 9. Genes with differentially expressed splicing variants were also screened (**Table III**)  Top 10 genes list - genes with significant differentially expressed splicing variantsVAMP4PIGCPDIA4GAS5RARRES2ABCF2MRPS14SLC7A2INTS10
Genes (8): ABCF2 INTS10 MRPS14 PDIA4 PIGC RARRES2 SLC7A2 VAMP4
